Paper: PMC6713436
Gene lists read by software from the paper's tables and supplementary files (Rummagene). Names were converted to human gene symbols, whatever the organism studied; row order is not kept.

Column: ijmm-44-04-1436.nxml--Gene_symbol
Caption: analyses. The interaction between the 4 miRNAs and the 5 genes is presented in **Table IV**  Target genes of miRNAsMETCACNB3TNS3TTYH3HBEGF
Genes (5): HBEGF CACNB3 MET TTYH3 TNS3
